Source: Rummagene, which extracts columns of genes from supplementary tables. Genes are given as human symbols even where the study used another organism, and not in the table's order.

Genes (8): MMP16, DHCR24, PAK1, HMGCR, NR2F2, DHCR7, FGFR1, SQLE
Column: 41416_2020_Article_1085.nxml--Gene
Caption: the housekeeping gene β-actin, and the relative abundance of mRNA transcripts was calculated as **2**  The primer sequences used in the quantitative real-time PCR experimentsDHCR24β-ActinPAK1NR2F2FGFR1MMP16HMGCRCYP51ASQLEDHCR7

Paper: PMC7686505
